Paper: PMC5529458
Gene lists read by software from the paper's tables and supplementary files (Rummagene). Names were converted to human gene symbols, whatever the organism studied; row order is not kept.

Column: 41598_2017_6314_MOESM2_ESM.xls-Table_S3-Unnamed_9
Caption: N-termini at sites after signal or transit peptide removal by post-translational processes (Supplementary Table **S1**)  Supplementary tables
Genes (370): PRP4K DPH1 BCL9L CCT4 XRCC5 CCDC90B MCM5 TEKT2 PKM IRS4 RPL18 TUBB8B SYNCRIP RPL4 PRPSAP2 HMGCL MRPL17 RPL19 LARS1 RPLP0 RPL35 MATR3 NAXE PPP1R12A HNRNPF HLTF ERCC4 NCBP3 EIF3C HTD2 RPS4X PTBP1 BCO2 ATP5F1D YWHAZ APOB UNC45A HSPD1 PIGS BAX FKBP1A LCP1 PALS2 ACTN4 SRA1 SPTLC3 RBM14 PDS5B HSPA9 MACROH2A2 CS CDX2 RIPK1 ATP1A2 MYBBP1A MAB21L1 PRKDC SFXN1 WASF2 SERPINB9 GALK1 HNRNPL SNRNP200 PHGDH CHD3 TENM3 DCST2 TUBB6 KGD4 OSBPL3 GAPDH UCHL1 SHOC1 RPIA ACP1 SRRT VCP CAP1 MDH1 SF3A3 RBX1 PNMA8A MRPL9 SNRPB2 GLUL SYP HSPA2 HSPH1 NOL6 POLDIP3 HNRNPU RPL18A RPS15A SLC25A5 TKT STK26 SPATA2 ARHGDIB DARS1 TUBB SWT1 UBE3A MICOS13 H4C5 PDCD4 DMXL1 EEF2 PNPO CAPRIN1 ANAPC7 PPM1G KHSRP SLC25A13 DDX18 IP6K1 RAB3GAP1 SURF4 NASP HNRNPH2 EEF1G KNTC1 EIF4A1 HSPA5 TRMT1 UBQLN1 CCT2 MED30 TALDO1 RPL27 H1-10 RRP15 RPL36 SHPK PSMD11 TUBB4B ATP5F1A MAZ LMNB1 TRIP12 CIAO2A MAP4 HUWE1 LYPLA1 BCLAF1 ATP6V1H PABPC1L DNAJC7 ACBD3 KTN1 CHMP3 HECW1 CSDE1 ACTBL2 MCM7 ADPRS BZW1 MIF NUBP2 RPL29 SNRPE GART ENO1 ATP2A2 ATP2B3 ANO6 NPM1 PLCG1 XPO1 HNRNPM HMOX1 EPC2 WDR83OS EEF1A1 HADHA NUP188 ARMC1 KIF22 LONP1 FARSA TUBB3 H2BC12 PTRHD1 LYPLA2 TRUB1 DOP1A YY1 SSX2IP SPC25 PSMB3 CUL1 IFT81 DDX21 PCNA PA2G4 HNRNPA2B1 ANAPC1 MAP7D3 PUF60 MRPL12 OR52E8 CKB TARS1 APEH GEMIN2 RBM39 PRMT5 PGAM1 VCL EXOC6B IGF2BP3 UBE2E1 STX6 HSP90AB1 PSMD12 AARS1 OSGEPL1 LARP7 PKN3 CBX3 SFN DYNC1H1 NFU1 GNG4 GRHPR FKBP4 HNRNPH1 HNRNPK GARS1 POTEF TAGLN2 KCTD17 FHIP1A PARP6 MACROH2A1 LCORL FEN1 CEP85L SPTLC2 PRPF19 FBF1 NSUN2 ACOT7 PHB2 NAA15 TUBB4A ACAT1 XRCC6 GPI ZNF280C GGCX PLCG2 HNRNPD NUBPL B4GAT1 CTBP2 SGPL1 FNDC9 BRD4 ATP1A1 CEBPZ SMAD5 AIFM1 HSPA1A CCT7 ARCN1 RALGAPB TUBA1B G3BP1 CLINT1 PPP4R3B RUVBL2 ARFGEF1 SOWAHA HMGB2 PPA1 CCT3 BIRC6 CDC42EP1 KPTN RTL9 STRIP1 RAD51AP2 IDE GNL3 NCSTN RPL13A U2AF1 TXLNA RAP1B HSP90B1 NEBL MTR MACROD1 SLA DPYSL3 PSMA5 PARP1 SLC25A3 SH3GLB1 PRR12 AKR7A2 CYC1 KPNB1 SNX2 IQGAP1 H3C4 UBAP2L EIF3A RPS4Y1 RRP1B COX5B PLPBP TTC5 STK4 ST13 CHD5 FAHD1 RPS14 PPP2R1A HNRNPH3 RPL26 NME1 XPO4 FUS PCED1A FASN IFT70B PSMD6 UBQLN2 SERPINB6 MRPS12 PLEC PPCS SH3BP1 SRP68 ECI1 MLKL DDX39A RPS12 ZMAT2 ARHGAP17 ACTB CBS SNTB2 HYPK THG1L CPOX SDCBP ECI2 HSPA8 ARFGEF2 SND1 MB21D2 FLNC MTCH1 FBXL19 HSP90AA1 GTF2I TRIM28 SEC24D HMGB1 ARHGAP44 OTUD7B GATAD2B ELOA YWHAQ KIF4A LIN7A NDUFAF5 CUTA
